Paper: PMC13582263
Gene lists read by software from the paper's tables and supplementary files (Rummagene). Names were converted to human gene symbols, whatever the organism studied; row order is not kept.

Column: v1.xml-Table_1-Gene_pathway
Genes (18): BATF3 MKI67 FOS PSAT1 DUSP1 CISH CD14 LILRA5 CYBB FPR1 IRF4 BUB1 IL12RB2 TYROBP PHGDH FCAR S100A12 LIF
